Gene lists read by software from the paper's tables and supplementary files (Rummagene). Names were converted to human gene symbols, whatever the organism studied; row order is not kept.

Genes (5): FTH1 GAPDH GPX4 PTEN USP7
Column: dddt-19-6301.nxml-Table_1-Gene

Paper: PMC12296640
